Source: Rummagene, which extracts columns of genes from supplementary tables. Genes are given as human symbols even where the study used another organism, and not in the table's order.

Genes (7): C2, C3, C4A, C5, C6, C7, C9
Column: 41598_2024_Article_78023.nxml-Table_2-AHP_model_goals; 41598_2024_Article_78023.nxml-Table_6-Criteria

Paper: PMC11538557
